Paper: PMC9886283 (part 96 of 238)
Gene lists read by software from the paper's tables and supplementary files (Rummagene). Names were converted to human gene symbols, whatever the organism studied; row order is not kept.

Column: Table1.XLSX-target_module_dn_symbol-Unnamed_52
Caption: Click here for additional data file
Genes (2315): AAGAB AAR2 AARS1 ABCA3 ABCB7 ABCD1 ABCE1 ABCF3 ABHD10 ABHD17A ABT1 ACADS ACAT1 ACBD3 ACD ACIN1 ACLY ACOT9 ACP1 ACTA2 ACTB ACTN1 ACTR8 ACVRL1 ACYP1 ADA2 ADAM17 ADAM30 ADAP2 ADCY1 ADCY2 ADCY7 ADGRF5 ADGRG1 ADGRL3 ADGRL4 ADH5 ADI1 ADORA3 ADRB1 AFG3L2 AGAP2 AGO1 AGPAT2 AGPAT5 AHCY AJAP1 AK1 AK2 AK5 AKAP1 AKAP13 AKAP7 AKAP9 AKR7A2 ALAD ALAS1 ALDH18A1 ALDH1A1 ALDH1L1 ALDH3A1 ALDH3A2 ALDH3B1 ALDH6A1 ALG3 ALG6 ALG8 ALOX5AP ALOXE3 ALPL ALS2CL AMD1 AMDHD2 AMOT AMPD1 AMPH AMT ANGPT1 ANGPT2 ANGPTL2 ANK3 ANKH ANKMY2 ANKRA2 ANKRD11 ANKRD17 ANKZF1 ANO3 ANP32B ANP32E ANXA11 ANXA2 ANXA3 ANXA4 ANXA7 ANXA9 AOC3 AP1B1 AP1G2 AP1S2 AP2S1 AP3S1 APBA2 APBB1 APBB3 APEH APEX1 APEX2 APLNR APMAP APPL2 APTX AQP7 ARAP3 AREG ARF1 ARF6 ARFIP2 ARHGAP1 ARHGAP12 ARHGAP33 ARHGAP35 ARHGDIG ARHGEF2 ARL1 ARL15 ARL2BP ARL4C ARL6IP5 ARMC8 ARMCX2 ARMCX3 ARNT2 ARPC1B ARPC5 ARPC5L ARPP19 ASB9 ASCC3 ASF1B ASH1L ASH2L ASIC2 ASNSD1 ASS1 ASTN1 ASXL1 ATAD5 ATF1 ATF5 ATG12 ATMIN ATOX1 ATP13A1 ATP1B1 ATP2B3 ATP5F1E ATP5IF1 ATP5MC1 ATP5MC2 ATP5MF ATP5MG ATP6AP1 ATP6AP2 ATP6V0E1 ATP6V1D ATP6V1E1 ATPAF2 AURKA AURKAIP1 AUTS2 AVEN B3GAT3 B3GNT3 B4GALT7 B4GAT1 B9D2 BAD BAG3 BANF1 BARD1 BAZ2B BBIP1 BCL10 BCL2L14 BCL7A BCL7B BDH2 BECN1 BEST1 BET1 BGN BICD1 BID BIN1 BIRC5 BLCAP BLMH BLTP1 BLVRA BMP5 BMPR1A BMS1 BNIP3 BNIP3L BOP1 BORA BPHL BPNT2 BRAF BRCA1 BRD3 BRD3OS BRD7 BRD8 BRPF1 BST2 BTBD1 BTBD8 BTF3 BUB1 BUB1B BUB3 BUD23 BUD31 BZW1 C1D C1QA C1QBP C1QL1 C1orf54 C2CD5 C3 C3AR1 C4BPA C6 C6orf62 C8orf33 C9orf78 CA14 CAB39 CAB39L CABIN1 CACNA1D CACNA1H CACNA2D3 CACNB1 CACTIN CAD CADM4 CALCOCO1 CALD1 CALU CAMK2B CAMK4 CAMKV CAMSAP2 CAMTA2 CAP1 CAPG CAPN10 CAPNS1 CARD14 CARM1 CARS1 CASC3 CASK CASP1 CASP6 CASP9 CASQ2 CAT CBL CBR4 CBX3 CBX5 CBX7 CCDC28B CCDC51 CCDC59 CCDC6 CCDC85B CCDC86 CCDC92 CCNA2 CCNB1IP1 CCNB2 CCNC CCND1 CCNF CCT2 CCT4 CCT5 CCT7 CD151 CD1D CD209 CD302 CD320 CD40 CD5 CD52 CD59 CD74 CD79B CD86 CDC123 CDC14B CDC16 CDC20 CDC23 CDC25A CDC25B CDC34 CDC6 CDCA3 CDCA4 CDCA8 CDH13 CDH20 CDH3 CDIPT CDK1 CDK19 CDK3 CDK4 CDKN3 CDON CDR2L CDT1 CEACAM1 CEBPB CEMIP2 CEND1 CENPA CENPM CEP152 CEP295 CEP43 CEP63 CEP68 CEPT1 CERS4 CETN3 CFI CHAC1 CHAD CHAF1A CHD5 CHD9 CHERP CHGB CHIC2 CHKB CHMP2A CHMP2B CHMP3 CHMP4A CHMP7 CHORDC1 CHPT1 CHST8 CHTOP CIAO2B CIB1 CINP CIRBP CIRSR CKAP2 CKAP5 CKS2 CLCA2 CLCN7 CLDN10 CLEC5A CLIC5 CLN3 CLN8 CLPB CLSTN1 CMTM6 CNDP2 CNGA1 CNKSR1 CNNM1 CNNM2 CNNM4 COA1 COA3 COASY COBLL1 COG2 COG4 COG7 COL17A1 COL18A1 COL4A2 COL4A5 COL4A6 COLEC12 COLQ COPB1 COPE COPG1 COPS3 COPS6 COPZ1 COPZ2 CORO1A CORO1C COTL1 COX10 COX11 COX17 COX4I1 COX5A COX6A1 COX6B1 COX7A2 COX7B COX8A COXFA4 CPEB3 CPNE3 CPPED1 CPSF4 CPTP CRCP CREBBP CREG1 CRHBP CRK CRMP1 CROT CRYBG2 CRYZ CSDC2 CSE1L CSK CSNK1D CSNK2A2 CSRNP3 CSTF1 CTIF CTNNB1 CTNNBIP1 CTNND1 CTPS1 CTSL CUL5 CUX2 CX3CR1 CXCL8 CXXC4 CYBA CYCS CYFIP1 CYP2D6 CYP2E1 CYP2J2 CYP46A1 CYP51A1 CYP7B1 CYTH1 CYTH2 CYTH4 DACT1 DAG1 DAGLA DAP3 DAPK1 DBF4 DBF4B DCAF11 DCAF6 DCHS1 DCK DCLK2 DCPS DCTD DCTN3 DCXR DDN DDOST DDRGK1 DDX1 DDX10 DDX3Y DDX49 DDX54 DECR1 DEK DENND1B DENR DERL2 DET1 DGCR8 DGKA DGKZ DHCR24 DHFR DHRS1 DHRS11 DHX57 DIMT1 DIPK1A DIPK2B DLD DLG3 DNAAF2 DNAJA1 DNAJA3 DNAJB14 DNAJC11 DNAJC15 DNAJC28 DNAJC4 DNAJC8 DNAL4 DNM1 DNM1L DNMT3A DNPEP DOCK6 DOLPP1 DOP1A DPF2 DPH2 DPM2 DPY19L4 DPYD DPYSL2 DR1 DRAP1 DRC11 DSG2 DSTYK DTL DTNB DTWD1 DTYMK DUSP3 DUSP4 DUSP8 DYM DYNLL1 DZIP1 EAF2 EAPP EBNA1BP2 ECD ECH1 ECHS1 EDA EDF1 EDN1 EDRF1 EED EEF1A1 EEF2 EFCAB14 EFHC1 EFHD2 EFNB3 EGFL6 EGLN3 EHBP1 EHMT2 EIF1B EIF2AK3 EIF2B4 EIF2D EIF2S2 EIF3B EIF3D EIF3F EIF3H EIF3L EIF4A1 EIF4A3 EIF4B EIF4EBP1 EIF4G2 EIF5 ELAC2 ELAPOR1 ELF4 ELK4 ELMO3 ELOVL2 ELOVL4 ELOVL5 ELOVL6 ELP1 EMC3 EMC6 EMC8 EMCN EML1 EML2 EML3 EMP1 EMP2 EMSY ENO1 ENPP4 ENTPD7 ENY2 EPB41L1 EPB41L2 EPB41L4A EPB41L5 EPN3 EPS8 ERAL1 ERBIN ERC1 ERGIC3 ERH ERICH1 ERLIN1 ERN1 ERO1A ERO1B ERP29 ESPL1 ESRRG ETF1 ETFB ETS1 EXOSC7 EXOSC9 EXT1 EXTL2 EYA3 EZH1 EZH2 F12 F13A1 F8 FABP5 FADS1 FAIM2 FAM110D FAM111A FAM168A FAM168B FAM216A FAM222B FAM32A FAM50A FANCA FANCE FANCG FASTKD2 FBL FBN2 FBXL18 FBXO21 FBXO38 FBXO9 FBXW11 FCER1G FDFT1 FECH FEN1 FEZF2 FGD2 FGF5 FHIP2B FIG4 FIS1 FKBP10 FKBP1A FKBP3 FKBP4 FKRP FLII FLOT2 FN1 FN3KRP FOLR1 FOXD2 FOXF2 FOXN1 FOXO3 FOXO4 FPR1 FRAT1 FRK FRMPD4 FRS2 FSTL1 FUBP3 FUS FUT1 FXN FXR2 FZD3 FZD9 G3BP1 G3BP2 G6PD GABARAPL1 GABPA GABPB1 GABRA2 GABRA3 GABRB1 GABRD GADD45GIP1 GAL3ST4 GALE GALNT12 GAS1 GAS2 GATAD2A GATD3 GBP2 GCDH GCK GDAP1 GDAP2 GDE1 GDF15 GDI2 GDPD3 GET1 GFER GFOD2 GFPT1 GFUS GGNBP2 GGT1 GGT5 GID4 GINS1 GINS2 GIPC1 GIPC2 GJA1 GJB1 GJB3 GLA GLB1 GLI3 GLOD4 GLRX GLRX3 GLRX5 GLS GLUD2 GMDS GMFB GMNN GMPPA GMPR GNA12 GNAI2 GNAL GNAS GNG13 GNG5 GNG7 GNRH1 GNS GOLGA3 GOLGA5 GON4L GOT2 GPAA1 GPATCH2 GPATCH2L GPBP1L1 GPC4 GPD1 GPR132 GPR22 GPR3 GPR39 GPRASP3 GPX3 GRAMD1B GRAMD1C GRAP GRB14 GREB1 GREB1L GRIK1 GRIK4 GRIN2C GRN GRSF1 GRWD1 GSDMB GSPT1 GSS GSTT2 GTF2A2 GTF2E2 GTF2H5 GTF3A GTPBP2 GTSE1 H2BC21 HABP4 HACD3 HADHA HAPLN1 HAPLN2 HAT1 HAUS4 HAX1 HBP1 HDAC1 HDAC2 HDAC9 HDDC2 HECA HELLS HERPUD1 HEXB HIC2 HIF1AN HINT1 HIPK2 HIRIP3 HJURP HK1 HK2 HLA-C HLA-DOB HLA-DQA1 HLA-E HMG20B HMGB1 HMGB2 HMGCR HMGCS1 HMGN2 HMMR HMOX1 HNRNPA0 HNRNPA2B1 HNRNPDL HNRNPF HOOK2 HOXA3 HOXA5 HOXB2 HOXC4 HOXC5 HOXC8 HOXD11 HPCA HPGDS HPN HPRT1 HPSE HR HRH1 HRH3 HS3ST3A1 HSBP1 HSD17B10 HSD17B11 HSD17B12 HSD17B4 HSD17B7 HSDL2 HSPA4 HSPA6 HSPA8 HSPA9 HSPB1 HSPB6 HSPBP1 HSPD1 HSPE1 HYOU1 IARS2 IBTK ICOSLG IDH1 IDS IER3 IFITM2 IFNAR1 IFNGR2 IFRD1 IFRD2 IFT140 IFT22 IFT74 IGFBP3 IGFBP6 IGSF9B IK IKZF2 IL10 IL10RA IL10RB IL11RA IL17RB IL18R1 IL1A IL32 IL36RN IL3RA ILF2 IMP3 IMPA2 IMPDH2 INO80B INPP1 INPP5D INTS1 INTS3 INTS6 INTS7 IPCEF1 IPO13 IPO8 IQSEC3 IRAK1 IREB2 IRF8 IRF9 IRS2 IRX4 ISG20L2 ITGA1 ITGA2 ITGA7 ITGAM ITGB1 ITGB1BP1 ITGB3BP ITGB5 ITGB8 ITGBL1 ITM2B ITPR3 ITSN1 IVNS1ABP IZUMO4 JAK3 JAKMIP2 JCHAIN JMJD1C JMJD6 JPT1 JUN JUND KANK2 KANSL1L KARS1 KAT6A KAT7 KCNA1 KCNA5 KCNAB3 KCND1 KCNH6 KCNJ2 KCNJ9 KCNK3 KCNN3 KCNQ2 KCNV1 KCTD13 KCTD17 KCTD20 KCTD5 KCTD9 KDELR2 KDM2A KDM3A KDM4B KDM4C KDM4D KDM8 KEAP1 KERA KHDRBS1 KHDRBS2 KIAA0319 KIF14 KIF15 KIF17 KIF20A KIF20B KIF21B KIF23 KIF2A KIF2C KIF4A KIFAP3 KIFBP KLC1 KLF13 KLF8 KLHL24 KLHL26 KNTC1 KPNA2 KPNA4 KPNA5 KRT10 KRT18 KRT32 KRT5 KRT76 KTN1 LACTB2 LAMB3 LAMC1 LAMP1 LAMP3 LAPTM4B LARP1 LARP4 LARP4B LARS1 LASP1 LAX1 LBP LBR LDB3 LDLRAD4 LDOC1 LETM1 LETMD1 LGALS1 LGALS4 LGR4 LHFPL2 LIAS LIG1 LIG4 LILRA5 LIPA LMNB1 LMNB2 LMO3 LOXL2 LPGAT1 LRIG2 LRP10 LRP12 LRP2BP LRP4 LRP6 LRPAP1 LRRC32 LRRC41 LRRC59 LRRC61 LSAMP LSM4 LSM5 LSM6 LSM7 LSM8 LSP1 LTBP1 LTBP3 LTBR LUC7L LY6H LY96 LYPLA1 LYPLA2 LZTFL1 MAB21L4 MACO1 MAD2L1 MADCAM1 MAGED1 MAGI2 MAML1 MAN1B1 MAN2C1 MAP2K2 MAP2K7 MAP3K2 MAP3K4 MAP4K3 MAP4K4 MAP6D1 MAPK1 MAPK11 MAPK6 MAPK8IP2 MAPK8IP3 MAPKAPK2 MAPKBP1 MAPRE2 MAPRE3 MARK3 MAST2 MAT2A MAU2 MB MBNL1 MBTD1 MCFD2 MCM10 MCM2 MCM3 MCM3AP MCM5 MCM7 MCM9 MCPH1 MCTP2 MDM4 MDN1 ME1 ME2 MEAK7 MED1 MED12 MED16 MED7 MEGF8 MELK MEPCE MEST MET METTL13 METTL3 MFHAS1 MGAT3 MGST3 MIA2 MICU1 MIER2 MIF MIS18A MKI67 MLEC MLLT11 MLLT3 MLX MME MMP19 MMP2 MMUT MNX1 MON1B MORC3 MORF4L2 MOSPD1 MPC2 MPHOSPH6 MPHOSPH9 MPPE1 MPPED1 MPZL1 MPZL2 MR1 MRE11 MRFAP1L1 MRM1 MRPL12 MRPL15 MRPL17 MRPL20 MRPL23 MRPL24 MRPL33 MRPL48 MRPS11 MRPS12 MRPS16 MRPS28 MRPS30 MRPS31 MRPS35 MS4A2 MSN MSR1 MT1X MTCH2 MTDH MTERF3 MTFR1 MTHFD1 MTHFD2 MTHFSD MTIF2 MTMR9 MTR MTRR MUC5B MXD3 MYBL2 MYC MYCBP MYCL MYCT1 MYF5 MYH7B MYH9 MYL12A MYLIP MYO1C MYO1E MYO1F MYO9B MYOM2 N4BP1 N4BP3 NAA50 NACC2 NALF1 NAV2 NBAS NBL1 NBN NCAPG2 NCAPH NCK1 NCK2 NCKAP1L NCLN NCOA3 NDC1 NDOR1 NDST3 NDUFA3 NDUFA9 NDUFAF1 NDUFB1 NDUFB11 NDUFB2 NDUFB4 NDUFB6 NDUFS4 NDUFS8 NDUFV1 NECTIN1 NEIL1 NEIL3 NEK11 NELFB NELFCD NELFE NENF NET1 NEUROD2 NF1 NFE2 NFIB NFIL3 NFKBIA NFKBIE NFYC NGDN NHLH2 NIN NIPA2 NIT1 NKIRAS2 NKX2-2 NLRP1 NME4 NMT1 NOC3L NOLC1 NOP16 NOP56 NOSIP NOTCH2 NOVA2 NPDC1 NPEPL1 NPLOC4 NPRL3 NQO1 NR2F6 NR6A1 NRDE2 NRG2 NRIP1 NRL NRSN2 NSA2 NSD2 NSL1 NSMF NT5DC2 NT5E NTF3 NUCKS1 NUDC NUDCD3 NUDT1 NUP133 NUP153 NUP210 NUP37 NUP62 NUP85 NUP88 NUP93 NVL NXF3 NXT1 ODR4 OGDHL OGN OIP5 OPTN OR12D3 ORMDL2 OS9 OSBPL8 OSGIN1 OSMR OTUB2 OTUD3 OTUD4 OTULINL OVOL2 OXA1L OXLD1 OXTR P2RX4 P2RX7 P3H1 P3H3 P3H4 P4HB PAAF1 PACC1 PACS2 PAFAH1B3 PAFAH2 PAK4 PAN2 PANK2 PAPSS1 PAPSS2 PARD6A PARP1 PARP2 PARPBP PATJ PAXIP1 PBK PBRM1 PBX1 PBX3 PCBD1 PCCB PCDH17 PCDH8 PCDHA9 PCDHB6 PCDHGC3 PCGF3 PCK2 PCLAF PCM1 PCNA PCNX2 PCYOX1L PCYT1B PDAP1 PDCD1LG2 PDCD5 PDCD6 PDCD6IP PDE1B PDE4D PDE5A PDE6B PDGFRL PDHX PDIA4 PDIA5 PDK3 PDLIM2 PDLIM7 PDS5A PDSS1 PDZD8 PEBP1 PECR PEG10 PEG3 PEX16 PEX5 PFAS PFDN1 PFKFB1 PFKM PFKP PFN1 PFN2 PGAM1 PGAP2 PGAP4 PGD PGF PGM1 PGM5 PGRMC1 PHACTR2 PHB1 PHB2 PHC1 PHF3 PHF7 PHGDH PHKB PHTF1 PHYH PHYHIP PI3 PI4K2A PIAS2 PIBF1 PIGH PIGT PIK3CG PIK3IP1 PIK3R1 PILRA PILRB PIN1 PINK1 PIP5K1B PIP5K1C PITPNA PITPNB PITRM1 PKNOX1 PKP1 PKP2 PKP4 PLA2G12A PLA2G3 PLA2G4A PLA2G5 PLA2G6 PLAAT3 PLAU PLCD1 PLCH2 PLCXD1 PLD2 PLEK2 PLEKHA2 PLEKHG3 PLEKHM1 PLEKHO1 PLK1 PLPP2 PLSCR4 PLVAP PLXNB2 PLXNB3 PMPCA PMS1 PMVK PNKP PNMA1 PNN PNO1 PNP PNPLA6 POFUT1 POGZ POLA2 POLD1 POLD2 POLE2 POLE3 POLR2B POLR2D POLR2E POLR2G POLR2H POLR2I POLR2L POLR3D PON2 POP4 POP5 POU2F1 PPA2 PPARA PPARG PPAT PPFIBP1 PPIA PPIE PPIH PPL PPM1G PPM1H PPP1CA PPP1CB PPP1CC PPP1R11 PPP1R17 PPP1R1A PPP1R26 PPP1R7 PPP2CA PPP2R1A PPP2R3C PPP2R5B PPP2R5E PPP3CA PPP3CC PPP4R1 PPRC1 PPT2 PRAF2 PRAMEF10 PRC1 PRDM2 PRDM5 PRDX1 PRDX3 PRDX4 PRDX6 PREP PRG4 PRICKLE3 PRIM1 PRKAA2 PRKACA PRKAG1 PRKAR2A PRKCD PRKCSH PRKCZ PRKN PRMT1 PRMT5 PRNP PROS1 PROSER1 PRPF39 PRPF4 PRPSAP1 PRR3 PRR7 PRRG1 PRSS16 PRSS21 PRSS23 PRUNE1 PRUNE2 PSEN1 PSIP1 PSMA3 PSMA4 PSMB2 PSMB3 PSMC1 PSMC3 PSMC6 PSMD11 PSMD12 PSMD4 PSMD8 PSME1 PSME3 PSMG1 PSRC1 PTCD3 PTDSS1 PTGER3 PTGES3 PTGIS PTGS1 PTMS PTOV1 PTP4A2 PTPN12 PTPN2 PTPN22 PTPN4 PTPRC PTPRCAP PTPRF PTPRH PTPRK PTPRM PTPRO PTPRU PUF60 PXDN PYGL QDPR QRSL1 QSER1 QTRT1 R3HDM1 R3HDM2 RAB11B RAB13 RAB1B RAB27A RAB3GAP1 RAB5IF RAB6B RABEPK RAC3 RACGAP1 RAD23B RAD51AP1 RAD54B RAD54L RAE1 RAMP2 RAMP3 RAN RANBP2 RAP1A RAP1GAP RAP2B RAPGEF5 RASA1 RASGRF1 RASGRP3 RASL10A RASSF8 RBBP4 RBBP7 RBFA RBM14 RBM15 RBM22 RBM28 RBM34 RBM42 RBM8A RBMS1 RBMX RBX1 RCC1L RCOR1 RECQL REEP5 REL RER1 RERGL RETREG2 RETREG3 REXO2 REXO4 RFC3 RFNG RFPL2 RFTN1 RFX3 RFX5 RGS10 RGS11 RGS16 RHOA RHOBTB1 RHOG RHOT2 RIBC2 RIC8A RIC8B RIMS3 RIPK1 RIT1 RITA1 RLF RMDN1 RMND5B RNASE1 RNASEH2A RNASEL RNF10 RNF170 RNF187 RNFT1 RNGTT RNMT RNPS1 ROBO1 RPA1 RPA2 RPA3 RPIA RPL12 RPL13A RPL15 RPL17 RPL22 RPL23A RPL26L1 RPL29 RPL31 RPL35A RPL36 RPL36AL RPL37A RPL38 RPL41 RPL6 RPLP0 RPLP1 RPN1 RPP30 RPP40 RPRM RPS13 RPS14 RPS15A RPS17 RPS19 RPS23 RPS27 RPS3A RPS4X RPS4Y1 RPS6KA1 RPS6KA2 RPSA RRM1 RRP15 RRP1B RRP8 RRP9 RSBN1 RSL1D1 RSL24D1 RSRC1 RTN1 RTN2 RTN4 RTRAF RUVBL1 RUVBL2 RWDD2B RXYLT1 RYR3 S100A11 S100A13 S100A5 S100A8 S1PR1 SAC3D1 SACM1L SACS SAFB2 SAMD14 SAMD4B SAR1A SAV1 SBNO1 SBNO2 SCAMP2 SCAND1 SCARB1 SCD SCGB1D2 SCLY SCMH1 SCN1A SCN2B SCN4A SCN8A SCNN1D SCYL2 SDC1 SDC3 SDHB SDR39U1 SEC23A SEC61A1 SEC61G SECISBP2L SEH1L SEL1L SELENOP SELENOT SEMA4D SEPHS1 SERBP1 SERF2 SERINC5 SERPINA7 SERPINB13 SERPINB6 SERPINH1 SERPINI1 SET SETD1B SETX SF3B2 SF3B3 SF3B4 SFI1 SFXN1 SGCA SGK1 SH2D3A SH3BGR SH3BGRL SH3BP2 SH3BP5 SHB SHFL SHLD2 SHMT1 SHOC2 SIGLEC7 SIGLEC9 SIPA1L3 SIRT4 SIRT5 SIT1 SKIC2 SKIC3 SKP1 SKP2 SLC11A2 SLC14A2 SLC17A6 SLC19A1 SLC1A5 SLC22A3 SLC22A5 SLC24A1 SLC25A10 SLC25A28 SLC25A3 SLC25A32 SLC25A46 SLC25A6 SLC2A4RG SLC2A6 SLC2A9 SLC31A2 SLC35A3 SLC35B1 SLC35D1 SLC35G2 SLC38A6 SLC39A1 SLC39A8 SLC3A2 SLC61A1 SLC6A9 SLC75A1 SLC7A1 SLC7A4 SLC7A5 SLC8A2 SLC9D1 SLCO2A1 SLIRP SLIT1 SLIT3 SLITRK2 SLPI SMAD1 SMAD2 SMAD9 SMARCA5 SMARCC1 SMARCC2 SMARCD2 SMC3 SMC4 SMCHD1 SMG9 SMO SMTN SMYD5 SNAI2 SNAPC1 SNED1 SNF8 SNRNP200 SNRNP25 SNRNP27 SNRPA SNRPA1 SNRPB SNRPD1 SNRPD3 SNRPF SNRPN SNU13 SNUPN SNW1 SNX1 SNX13 SNX6 SON SORCS3 SOX13 SOX18 SOX4 SP110 SPACA9 SPAG7 SPART SPATA6 SPATS2L SPCS1 SPDL1 SPEG SPI1 SPIDR SPINT1 SPOCK3 SPON1 SPR SPRY2 SPSB1 SPTAN1 SPTLC2 SQSTM1 SREBF2 SREK1IP1 SRI SRM SRP54 SRP72 SRPRB SRRT SRSF3 SRSF6 SRSF7 SS18L2 SSB SSNA1 SSPN SSR1 SSR2 SSRP1 ST13 ST14 ST18 ST7 ST8SIA3 STAB1 STAG3 STAP2 STAT6 STC1 STK11 STK17A STK24 STK25 STK38L STMN1 STOML1 STON1 STRN STRN3 STUB1 STUM STX12 STX4 STX6 STXBP1 STYXL1 SUB1 SUCLG2 SUGCT SULT1A1 SULT1E1 SUPT16H SUPV3L1 SUSD4 SUV39H2 SUZ12 SYNCRIP SYNGR2 SYP SYPL1 TACC3 TAF1C TAOK2 TAPBPL TAS2R16 TASL TATDN2 TAX1BP3 TBC1D5 TBL2 TBP TBR1 TBX19 TBXA2R TCEA1 TCEAL4 TCERG1 TCF4 TCIRG1 TDP1 TEAD4 TECR TEDC2 TEFM TENT4A TEP1 TERF1 TERF2IP TES TESC TESK1 TFAP2A TFG TGFB3 TGM2 THADA THAP3 THEM6 THNSL2 THOC6 THOC7 THYN1 TIAL1 TIE1 TIMCC TIMELESS TIMM13 TIMM17B TIMM44 TIMM9 TIMP1 TIMP4 TINF2 TIPARP TIPIN TK2 TKT TLCD3A TLE1 TLK1 TLK2 TLN1 TLR5 TLR7 TM2D1 TM4SF1 TM4SF5 TM7SF2 TM9SF2 TM9SF3 TMCC2 TMCO6 TMED10 TMED3 TMEM106B TMEM106C TMEM11 TMEM121 TMEM123 TMEM158 TMEM168 TMEM176B TMEM204 TMEM214 TMEM231 TMEM243 TMEM254 TMEM258 TMEM35A TMEM40 TMEM50A TMEM59L TMEM62 TMEM8B TMEM94 TMEM97 TMT1A TMUB2 TMX2 TNFRSF10D TNFRSF12A TNFRSF14 TNFRSF17 TNFRSF21 TNIK TNIP1 TNNI3K TNRC6B TNS2 TNS4 TOB2 TOMM34 TOMM70 TOP2A TOR1B TP53 TP53I3 TPI1 TPM1 TRA2A TRABD TRADD TRAF3IP3 TRAF5 TRAF6 TRANK1 TRAP1 TRAPPC10 TRAPPC14 TRAPPC3 TRAT1 TREM2 TRIAP1 TRIB3 TRIM14 TRIM24 TRIM25 TRIM28 TRIM32 TRIM5 TRIM52 TRIM62 TRIP10 TRIP11 TRIP13 TRMT13 TRMT61A TRMU TRNAU1AP TRO TROAP TRPC1 TRPC4 TSC22D3 TSEN2 TSFM TSKS TSLIG2 TSLIG3A TSNAX TSPAN2 TSPAN3 TSPAN6 TSPYL2 TSR1 TTC19 TTC31 TTC39A TTC4 TTF2 TTK TTLL1 TTLL7 TTPAL TUBA1A TUBA4B TUBB TUBB2B TUBB6 TUBG1 TUT1 TWF1 TWF2 TXLNA TXNDC9 TXNL4A TXNRD1 TYMS U2SURP UAP1 UBE2C UBE2D4 UBE2I UBE2L6 UBE2M UBE2N UBE2Z UBE3C UBP1 UBR5 UBTF UEVLD UFM1 UGCG UGDH ULK1 UNC119B UNKL UQCR10 UQCRFS1 URM1 USF2 USP12 USP19 USP21 USP22 USP27X USP36 USP6NL USP8 UST UTP20 UTP6 VAMP1 VAPA VAPB VAT1 VDAC1 VEGFA VEGFB VGLL3 VGLL4 VIP VKORC1 VLDLR VPS16 VPS51 VPS72 VPS9D1 VRK1 WAC WAPL WASHC3 WASHC4 WBP2 WDR12 WDR19 WDR26 WDR4 WDR43 WDR46 WDR59 WDR82 WDTC1 WFDC1 WIPF2 WIPI2 WNT11 WNT4 WWC3 WWTR1 XCL1 XPO1 XPO6 YARS1 YBX1 YIPF1 YLPM1 YME1L1 YPEL1 YTHDF1 YWHAQ YY1 ZBTB18 ZBTB43 ZC2HC1C ZC3H11A ZC3H7B ZC4H2 ZCCHC10 ZCCHC24 ZCWPW1 ZDHHC4 ZDHHC6 ZFAND3 ZFP2 ZFP36 ZFP37 ZFTRAF1 ZFX ZKSCAN7 ZMYM1 ZNF112 ZNF124 ZNF135 ZNF136 ZNF142 ZNF154 ZNF16 ZNF165 ZNF180 ZNF217 ZNF222 ZNF224 ZNF235 ZNF273 ZNF280D ZNF335 ZNF33B ZNF354A ZNF385D ZNF408 ZNF500 ZNF506 ZNF606 ZNF609 ZNF667 ZNF696 ZNF7 ZNF79 ZNF804A ZNHIT1 ZNHIT3 ZSCAN9 ZSWIM1 ZWILCH ZWINT ZZEF1
